Gene lists read by software from the paper's tables and supplementary files (Rummagene). Names were converted to human gene symbols, whatever the organism studied; row order is not kept.

Genes (456): STIP1, CTLA4, TBX21, IL10RA, C8A, MVD, XIAP, INO80, IFNAR2, FBXW5, SPINK5, FADD, CIITA, IL17RC, ADA2, PRKCD, CLPB, HAX1, CYBB, IKZF1, CIB1, SLC35C1, WDR1, UNG, RASGRP2, TNFRSF1A, DIAPH1, DOCK2, SLC37A4, STK4, C8G, MOGS, POLR3C, ATP6AP1, RTEL1, IL2RA, TCF3, STX11, PRF1, WRAP53, NCKAP1L, IL17RA, FCGR1A, VRK2, MCM10, NFKB1, NLRC4, FOXN1, PAX1, IGLL1, SBDS, BACH2, CFD, LIG1, POLD2, MECOM, FAAP24, RBM45, NFAT5, C3, C1QB, PTEN, CASP8, POLD1, DCLRE1C, KMT2A, SMCO1, C1S, TMC8, EXTL3, ERCC4, TNFRSF4, FCHO1, TAP1, TLR7, SKIC2, ATM, BRCA1, TAP2, IL6ST, POLA1, HYOU1, IL21R, TOP2B, CFP, CCDC154, AP1S3, NLRP12, LPIN2, CD79A, PGM3, PEPD, DGAT1, TREX1, TNFRSF11A, SASH3, RNF168, ELF4, FBXO6, TFRC, RFX5, PALB2, FANCC, WASF2, RFWD3, FASLG, CARD9, FCGR3A, NEIL3, IL23A, RTP4, MEFV, IL12B, MSN, UNC119, CARD11, ALPI, MALT1, ITK, TNFAIP3, TRAF3, ACD, ACTB, KLHDC1, CSF3R, RAG2, TNFRSF13C, SMC5, PIK3CD, IRF2BP2, NOD2, SH3BP2, TINF2, MRTFA, PARD6A, SEMA3E, FERMT1, CD8A, CTSC, SAMHD1, RC3H1, CDHR5, RASGRP1, CFH, SLC34A1, JAK2, IFIH1, SKIC3, PAX5, SMC6, IL2RB, RECQL4, DONSON, STN1, LSM11, BTK, HAVCR2, IL6R, OSM, WAS, ZNF319, THBD, MYSM1, IRF8, ZNFX1, ARHGEF1, PIK3CG, HMOX1, F12, IL10RB, CFHR3, CXCR2, ERBIN, TERT, ICOS, MAP3K14, DBR1, C11orf65, DNMT3B, ORAI1, TAOK2, MST1, ELANE, STIM1, XRCC2, AICDA, ATAD3A, SEC16A, RANBP2, CASP10, PIGA, JAK1, TMEM186, NELFE, GATA2, USB1, IRF4, SOCS1, SAMD9, SAMD9L, C5, RHOH, IZUMO4, ISG15, NCF1, FANCI, AIRE, TSLIG3B, STING1, APOF, IKZF2, STAT5B, EOMES, MAGT1, CHD7, C2orf69, DCLRE1B, NBN, TMC6, B9D2, ZAP70, LAT, SYK, KMT2D, CARD14, FANCF, FAS, TMEM121B, NCF2, COPG1, MAP1LC3B2, IFNAR1, IL36RN, FAT4, REL, ITGAM, CD19, CXCR4, CD40, BCL10, CSF2RB, SRP72, CCBE1, CD28, MTHFD1, AP3B1, PFN3, RFXAP, RWDD2A, CD3E, TRAF3IP2, RORC, NFKB2, CDCA7, LCK, SP110, RHOG, DKC1, LPO, SLX4, TLR8, BRCA2, G6PD, ITGA3, LYST, IL12RB2, RBCK1, NLRP1, CFHR1, MPO, IRF7, CFTR, ARPC1B, MLPH, PRKDC, C9, DOCK8, RNASEH2B, TICAM1, CFHR2, CR2, FANCL, CTDSP1, CD27, BCL11B, PDAP1, CD247, TP53, RIPK1, NBAS, TLR3, VPS13B, ACP5, NHP2, IL12RB1, CARMIL2, GIMAP1-GIMAP5, CD70, TCN2, CYBA, TRIM22, KRAS, DNASE2, PARN, CFHR5, RAG1, SLC39A7, DNASE1L3, PLEKHM1, TGFBR1, FANCD2, CLCN7, BLOC1S6, LINGO4, FANCB, JAK3, RMND5B, CORO1A, RFXANK, COPA, KDM6A, CTNNBL1, TNFRSF9, DEF6, TNFSF12, NLRP2, CD46, IL7, ITCH, HCK, MRE11, BRIP1, SLC46A1, RAD51C, SLC11A1, NSMCE3, STAT3, ZBTB24, TPP2, SEMA4B, NFE2L2, POLE2, ITPKB, LRBA, PLCG2, C1QA, BLNK, DNAJC21, CCDC22, TYK2, CD3G, AK2, AP3D1, MASP1, ZNF341, CTC1, TTC7A, MVK, IFNGR2, C7, MAN2B2, MS4A1, IKZF3, POLR3F, GFI1, USP18, NUMA1, OAS1, CSF2RA, RELB, PMS2, SH3KBP1, CFI, FPR1, IRF9, RNF31, G6PC3, SMARCAL1, FANCE, INSYN2B, FERMT3, RNASEH2A, SPI1, SERPING1, IKBKB, LIG4, IRAK1, ADA, FANCA, JAGN1, TOP2A, C1QC, FNIP1, SLC29A3, KAT5, EPG5, CLEC7A, MYO5A, C6, HELLS, STXBP2, UNC93B1, TGFBR2, WIPF1, TGFB1, IRF3, C8B, TCIRG1, MSH6, TET2, SNX10, NOS2, APOL1, IFNGR1, IKBKG, SLC7A7, MMAB, FCN3, MAP3K6, BLM, ERCC6L2, STAT1, RAD51, TNFSF11, PMM2, POU2AF1, NLRP3, ADAM17, FANCM, ITGB2, PDCD1, POLR3A, MCM4, CRACR2A, SLC33A2, NHEJ1, C1R, C4A, NFKBID, NCSTN, ALKBH2, IL1RN, IL7R, CFHR4, IL10, CEBPE, UBA1, PSTPIP1, VPREB1, RELA, PTPRC, MASP2, CTPS1, UNC13D, ICOSLG, TBK1
Column: jhi_20250016_tables1.xlsx-Sheet1-Unnamed_6

Genes (24): CLEC18C, MUC6, KLC4, MUC19, POTEB2, OR1D4, VCX3B, PRAMEF2, C2CD2, PRAMEF5, FAM86B2, CEP89, AGAP5, KRT18, GAGE2A, FLG, PRSS3, FAM86B1, NES, NBPF1, MUC12, GAGE12F, RAB41, NHSL3
Column: jhi_20250016_tables4.docx-0-Table_S4-_Top_50_different_non-IEI_modifier_gene_mutations_all_rare_variants_between_161_TACI_patients_and_1_241_unsolved_PAD_patients

Genes (22): VEGFC, MUC16, DOCK11, RIMBP3C, NPC1L1, ZNF92, ZNF302, GPR42, SPDYE6, FRG1, FOXD4L3, STAG3, OR1D5, CTPS2, POTEG, AGAP3, TTK, PRAMEF4, GOLGA6B, USP17L18, SCARB1, MUC5B
Column: jhi_20250016_tables4.docx-0-Table_S4-_Top_50_different_non-IEI_modifier_gene_mutations_all_rare_variants_between_161_TACI_patients_and_1_241_unsolved_PAD_patients_6

Paper: PMC12435966
